Gene lists read by software from the paper's tables and supplementary files (Rummagene). Names were converted to human gene symbols, whatever the organism studied; row order is not kept.

Genes (6): OPA1 MT-ND4 MFN2 FIS1 TFAM MFN1
Column: 41419_2025_Article_7667.nxml-Table_1-Gene

Paper: PMC12022057
